Gene lists read by software from the paper's tables and supplementary files (Rummagene). Names were converted to human gene symbols, whatever the organism studied; row order is not kept.

Genes (43): TIPE3, C11orf52, MFAP3L, HECTD2, CWF19L2, ZNF667, CEP43, STIL, PARP16, PYHIN1, TMEM64, FBXL20, NVL, PPP2R2B, SLC25A43, ATG16L2, SCGB2A1, PIAS4, TMX2, CEACAM5, SFRP4, TPPP, PRKAG3, CHGB, DPY19L2, SPDYA, PRR3, MATN2, RPRML, INTS3, YEATS2, ZNF474, UBFD1, GTF3C3, TCF7, SCGN, PRIM1, SERPINI1, CFAP92, VAMP5, RASSF2, CXCR4, AZU1
Column: 41392_2023_1511_MOESM2_ESM.xlsx-E6b_Regulatory_unit_top_genes-Unnamed_2046
Caption: to various clusters using well-established sets of marker genes (Fig. 3c and Supplementary Data **1**)  Supplementary Data 1

Genes (43): S100A14, CLMB, TROAP, TEFM, GNB3, ARTN, LAD1, CDKN1A, ADAMTS1, TPX2, TRAPPC3, PEAR1, GPHA2, LRRC1, SACS, WDFY4, CARD10, S100A2, ERP27, OVOL1, RAB38, FOSL1, CXCL1, RHOD, MYBL2, MYRIP, SERPINB5, FOXA3, ITGA7, IL33R, H3-5, RUMY3, ACMSD, CYP26A1, PPP1R14B, HMGA1, PPP2R5B, S100A16, PLK1, UBE2S, IL36G, MT1F, GJB6
Column: 41392_2023_1511_MOESM2_ESM.xlsx-E6b_Regulatory_unit_top_genes-Unnamed_2047
Caption: to various clusters using well-established sets of marker genes (Fig. 3c and Supplementary Data **1**)  Supplementary Data 1

Genes (44): CCDC80, MYADM, DCDC1, CACNA1H, HLA-G, TMCC2, LAG3, SRMS, SELENOP, TPH1, PLG, SLC19A2, NFAT5, MYOC, ZFP3, NFKBID, ZFP82, ENTR1, SCARF1, GJA3, NEFH, SRGAP2, GPR65, CXCL8, ADAMTS6, ZNF626, BEND6, RCN3, AK5, PVALB, CNTN5, RUBCNL, CXCL12, AVEN, CXCL1, PEX5L, DUOXA2, ANKRD29, PRR16, GBP5, SHISA2, PTGDR, ZNF143, TLR8
Column: 41392_2023_1511_MOESM2_ESM.xlsx-E6b_Regulatory_unit_top_genes-Unnamed_2048
Caption: to various clusters using well-established sets of marker genes (Fig. 3c and Supplementary Data **1**)  Supplementary Data 1

Genes (41): GPRC5A, PTH2R, LMF2, KCNMA1, CLIC2, GARRE1, CALHM1, TIMM44, KATNAL2, HOOK3, SCX, CLEC4D, CPSF4, PARP10, NPHP3, ARHGAP44, CNOT2, ZFP41, ALOX15B, PEG10, NR3C2, CLCA4, HDAC6, PTCH2, PRRG1, PXYLP1, MTG2, CRISPLD2, FBXL18, SS18L1, PPIL4, S100A2, CTSV, RUNDC3B, RIMKLA, SLC12A3, MTMR10, ZNF532, TCEAL7, CCDC171, SLC25A38
Column: 41392_2023_1511_MOESM2_ESM.xlsx-E6b_Regulatory_unit_top_genes-Unnamed_2049
Caption: to various clusters using well-established sets of marker genes (Fig. 3c and Supplementary Data **1**)  Supplementary Data 1

Genes (44): SYTL1, TXN, RIC1, HLA-DQB2, VIPAS39, SAMD5, ZDHHC15, DOCK9, SLC25A43, ZNF519, MTERF3, INPP4B, HCAR2, CASP1, PIKFYVE, CIART, SPC24, EP300, UPK1B, ATP4B, MUC15, TBCK, TSPAN31, PKN2, SCN2B, GTF3C3, STRA6, RSPO3, RGS7BP, SLC35F2, WDR18, DYM, ZNF675, TMCC3, MINDY1, SLC2A11, GSDMC, KANK1, ANXA1, TRNT1, NPAT, TMEM233, CALCRL, CMBL
Column: 41392_2023_1511_MOESM2_ESM.xlsx-E6b_Regulatory_unit_top_genes-Unnamed_2050
Caption: to various clusters using well-established sets of marker genes (Fig. 3c and Supplementary Data **1**)  Supplementary Data 1

Genes (45): CSTF1, CPSF1, MMRN1, CHM, ACAT2, BSN, FAAH2, MMS19, AFAP1L2, POLD3, GOLGA6L1, SMIM9, RNF8, PROZ, ASPM, C4BPA, MBIP, CCK, LAMA4, ZNF608, GPER1, LRRC40, MUC12, HYAL1, CXCL6, KASH5, PEBP4, ETS1, MTX3, PREX2, FLT4, GOLT1B, UBOX5, C16orf89, HHEX, AGER, KANK3, AMBRA1, NOXA1, MSMO1, SFTPD, HECW2, JAG2, CENPE, GNB4
Column: 41392_2023_1511_MOESM2_ESM.xlsx-E6b_Regulatory_unit_top_genes-Unnamed_2051
Caption: to various clusters using well-established sets of marker genes (Fig. 3c and Supplementary Data **1**)  Supplementary Data 1

Genes (42): PLA2G6, KCTD12, NFAM1, TF, CREG1, ALDOB, SLC35A1, BLVRB, NFKBIA, PLAAT3, CAPN10, ATP6V1C2, TEKT3, NT5DC2, ANKEF1, GNGT2, JAML, RRAS, WT1, EYA1, EVA1B, CPSF2, IFT52, HSPA1L, CLDN16, FCHO1, OCRL, FAH, ZNF821, JUN, ARG2, ZNF830, RBP4, SNX2, TNF, NFXL1, ZFP64, PLBD1, IL6R, LOXL3, CFD, PRKACB
Column: 41392_2023_1511_MOESM2_ESM.xlsx-E6b_Regulatory_unit_top_genes-Unnamed_2052
Caption: to various clusters using well-established sets of marker genes (Fig. 3c and Supplementary Data **1**)  Supplementary Data 1

Genes (44): CARD6, MCMBP, FST, PIEZO1, ARHGEF11, HELLS, ZFYVE19, EIF1AD, LGMN, FZD8, CYFIP2, HRC, LAMA3, KCTD11, CCNE1, ZNF672, BRI3BP, MT2A, HDGFL2, SLC66A1, E2F1, CRNN, CLSPN, GINS2, MST1R, RAB32, PTP4A3, ATOSB, SCARB1, GINS1, COL18A1, PIGW, POLR3B, FANCL, TNS4, HAMP, SYTL4, NME2, ATAD2, CCL18, CHCHD6, ITK, AP1S2, PARP1
Column: 41392_2023_1511_MOESM2_ESM.xlsx-E6b_Regulatory_unit_top_genes-Unnamed_2053
Caption: to various clusters using well-established sets of marker genes (Fig. 3c and Supplementary Data **1**)  Supplementary Data 1

Genes (44): C12orf76, OLFML2A, TEKT4, FHOD3, TMEM231, BAIAP3, MRLN, WDR7, VPS13B, ODAD2, C21orf58, LTF, CPEB1, MKX, PC, ZNF214, SWT1, POU5F1B, ACTR3C, WDR73, ACSM1, RPRML, GPC4, KLHL32, C10orf67, GLRA3, WDR90, ILKAP, FOCAD, APBB1, CFAP47, BASP1, RAMP1, RBM24, ODF2, ANKRD18A, CDK7, SLC22A16, CIMIP5, TTLL6, TRDMT1, ZFHX2, SAXO4, KLRB1
Column: 41392_2023_1511_MOESM2_ESM.xlsx-E6b_Regulatory_unit_top_genes-Unnamed_2054
Caption: to various clusters using well-established sets of marker genes (Fig. 3c and Supplementary Data **1**)  Supplementary Data 1

Genes (46): KLRG1, CTNNB1, FNIP1, RNF217, PCTP, USP37, KIF1B, TMEM144, NREP, SAR1A, ITCH, CRIM1, NALF1, FJX1, NPRL3, SHISA9, TNPO2, RNLS, B4GALT1, FGFR4, ANKRD40, KLHL28, CNOT9, NLRC4, BCL7A, PENK, PRSS16, AFAP1, MDM4, SCAPER, GIGYF1, BKGD, GAB3, MAP3K21, SENP8, STRN3, XRRA1, DLGAP5, LIPH, HYAL3, BTN2A2, BCL10, ATPSCKMT, AADAT, PTPN22, ATP1B1
Column: 41392_2023_1511_MOESM2_ESM.xlsx-E6b_Regulatory_unit_top_genes-Unnamed_2055
Caption: to various clusters using well-established sets of marker genes (Fig. 3c and Supplementary Data **1**)  Supplementary Data 1

Genes (38): FOXN1, FAM156A, ZNF582, CXCL11, SLX4IP, KYAT1, QSOX2, AJAP1, GBGT1, GTF3C5, PEX19, CNTNAP3, IFIT1, CNTRL, GRAMD2A, NAA35, PCYT1B, BRIP1, ZNF462, C8B, MED18, PRDM10, RTTN, MIXL1, CCL7, OBSL1, ZNF614, ZNF736, ZNF747, SLC5A6, GGACT, SOX5, C1orf167, GNA14, PRDM6, PTPRJ, DISP2, GPANK1
Column: 41392_2023_1511_MOESM2_ESM.xlsx-E6b_Regulatory_unit_top_genes-Unnamed_2056
Caption: to various clusters using well-established sets of marker genes (Fig. 3c and Supplementary Data **1**)  Supplementary Data 1

Genes (36): RBM38, PROX2, FAIM2, KCTD4, ZMYND12, MYCN, KDELR3, F8A3, SLIT2, RASSF6, STK39, FAT3, C6, HASPIN, SORCS1, CCR2, PDGFRA, ST3GAL5, NTF3, VLDLR, ACSBG2, INSC, SPON2, GSTM3, SPANXN3, RGN, ABCA10, SLC35D4, SERPINB1, ADRA2A, GPD1, ZNF285, CGREF1, NXPE3, B3GAT1, ZNF679
Column: 41392_2023_1511_MOESM2_ESM.xlsx-E6b_Regulatory_unit_top_genes-Unnamed_2057
Caption: to various clusters using well-established sets of marker genes (Fig. 3c and Supplementary Data **1**)  Supplementary Data 1

Genes (39): ZNF583, GNL3L, ARK2C, CABLES1, KLHL26, CD72, GTF2H1, CRISPLD2, MRI1, LYSMD1, PRF1, MUS81, ZFAT, AZGP1, RARRES2, STAT4, CACTIN, ZNF600, RNF41, NLE1, SEMA4A, ADAM19, TTC6, SGMS1, TFF2, SAPCD2, GSTM5, DAZAP1, SLC5A7, TJAP1, USP49, TNFRSF11A, CENPA, GZMH, BLCAP, ZNF607, TAF2, DHDDS, NPR1
Column: 41392_2023_1511_MOESM2_ESM.xlsx-E6b_Regulatory_unit_top_genes-Unnamed_2058
Caption: to various clusters using well-established sets of marker genes (Fig. 3c and Supplementary Data **1**)  Supplementary Data 1

Genes (39): IL12RB1, PKIA, DIPK1B, NRIP3, SLC39A11, TSSK6, USPL1, COL4A6, SFTA2, GALNT11, CHAD, FAM153A, SLC25A38, ALKAL1, CST1, STAM, SLC4A8, HAS3, PKD2, AKAP11, PBX3, RBM38, TNNC2, TACR2, TMEM119, ANGPT2, H2AB1, ZNF367, STRA6, CLCNKA, ZNF808, UBE2NL, FAM149B1, MOB3C, CSGALNACT2, PAPSS2, HSD17B13, CD1C, RFC3
Column: 41392_2023_1511_MOESM2_ESM.xlsx-E6b_Regulatory_unit_top_genes-Unnamed_2059
Caption: to various clusters using well-established sets of marker genes (Fig. 3c and Supplementary Data **1**)  Supplementary Data 1

Genes (34): SGTB, ZNF600, ADH1B, ZFY, ZNF839, COL28A1, PINX1, HSD17B13, MB, NT5DC2, RGR, PECR, PFKFB3, IL4I1, TMEM129, GATA1, FAXDC2, GLTPD2, SLC35G2, PIEZO2, HDAC11, FAM78A, PCBP4, SMN2, SBNO1, CYB5R1, HPF1, ARHGAP26, MYO15B, P2RX6, TMEM225B, SLITRK4, ZNF607, CXCL5
Column: 41392_2023_1511_MOESM2_ESM.xlsx-E6b_Regulatory_unit_top_genes-Unnamed_2060
Caption: to various clusters using well-established sets of marker genes (Fig. 3c and Supplementary Data **1**)  Supplementary Data 1

Genes (36): PDE10A, CAPRIN2, FLT4, GLOD5, GASK1B, PRUNE1, MAP3K15, CYP39A1, RNASEH1, UBOX5, FBXL22, RGS13, KEAP1, HTN3, AADAC, SIGLEC11, RPTN, CYP2F1, ACCS, POSTN, BDKRB1, ADSS2, ZNF57, POGLUT1, AR, FBXL13, CNIH3, ERLN, AFG1L, RHOJ, VPS33B, MERTK, DCAF16, PLEKHA8, RSPO3, MTRFR
Column: 41392_2023_1511_MOESM2_ESM.xlsx-E6b_Regulatory_unit_top_genes-Unnamed_2061
Caption: to various clusters using well-established sets of marker genes (Fig. 3c and Supplementary Data **1**)  Supplementary Data 1

Genes (45): SPOCD1, KL, SFTPD, SIK2, EGR3, FAAH2, FHOD3, TTC39A, TTLL4, SASH3, CEACAM3, SCLT1, CATSPERE, BCAR3, FABP6, NOD2, CORO2B, CD163L1, CCDC175, PAX8, NMNAT2, CCM2L, ERCC3, MDP1, SLC1A2, NCDN, TTC7A, NLRP12, SERPINH1, TMEM40, ELF4, ZC3H12A, LGALSL, ZNF146, ZNF589, CNGA4, ST8SIA2, NKX2-3, RNF123, MUC2, ACSL5, HEATR3, STX2, RHOBTB2, DNAH1
Column: 41392_2023_1511_MOESM2_ESM.xlsx-E6b_Regulatory_unit_top_genes-Unnamed_2062
Caption: to various clusters using well-established sets of marker genes (Fig. 3c and Supplementary Data **1**)  Supplementary Data 1

Genes (43): LPIN3, KPNA1, ERICH1, CHP1, FZR1, GIGYF1, FBXO43, ZNF519, MDM4, GNPDA2, KCNJ2, WNK4, APOBEC3C, MED28, SRD5A1, CXCL6, DPEP2, RNF20, PAQR7, FZD1, IL1R2, PTPRS, KNL1, GINS4, PIMREG, TBC1D25, SAMD15, SORCS1, HELQ, CHAC2, RIN2, MT1H, SENP5, SLAMF7, PCCB, NXF3, PLXNA3, HNRNPH1, TXN, TSPYL1, MYBPH, MPPED1, PER2
Column: 41392_2023_1511_MOESM2_ESM.xlsx-E6b_Regulatory_unit_top_genes-Unnamed_2063
Caption: to various clusters using well-established sets of marker genes (Fig. 3c and Supplementary Data **1**)  Supplementary Data 1

Genes (38): CCDC110, TRNAU1AP, ZNF780A, FKBP7, ESRRG, APBB1IP, ABITRAM, SP110, RAB23, CD1E, PRELID2, TEAD2, PEA15, H2AB1, SIGLEC10, CD1A, ZNF33B, FAR2, STX19, SCARB1, PLEKHG4B, CARD9, CD207, ZNF141, ADAMTS14, CSF3R, PAQR6, ZNF432, HLX, SERPINB9, SOX11, RSPH10B, SMARCD3, CSF1R, KIF7, LPAR1, ZNF692, TTBK2
Column: 41392_2023_1511_MOESM2_ESM.xlsx-E6b_Regulatory_unit_top_genes-Unnamed_2064
Caption: to various clusters using well-established sets of marker genes (Fig. 3c and Supplementary Data **1**)  Supplementary Data 1

Genes (40): BMERB1, KCTD14, SERAC1, LYLDT1, SMYD4, DMBT1, ZSCAN32, CRAT, POSTN, PXYLP1, PPP6R3, KCNA5, EXOC3L2, TMEM132A, LTB4R, KCTD21, CEBPA, C1QTNF7, MAP3K5, ADAMTSL5, FGFR2, ZC3H12A, ZNF136, ZNF736, CA11, DHTKD1, PUS1, SZT2, NOP9, DAB2IP, TNFRSF10A, EDARADD, ZNF322, ELF4, PPRC1, HIVEP3, IL10, PCP4L1, ABI3BP, WNT3A
Column: 41392_2023_1511_MOESM2_ESM.xlsx-E6b_Regulatory_unit_top_genes-Unnamed_2065
Caption: to various clusters using well-established sets of marker genes (Fig. 3c and Supplementary Data **1**)  Supplementary Data 1

Genes (38): FBXO9, LAMB1, ACO1, OTUD3, GPR65, GALNT17, SYNC, NCAPG2, ZNF506, SLC22A5, FSCN1, CLEC11A, REXO1, TMEM25, KCNJ6, SPINK2, MICU3, WDSUB1, ELANE, SIGLEC14, F13A1, INMT, CUL7, DNM3, ZNF442, AQP4, FRS2, TADA2A, COL13A1, ZAR1L, ITGA1, ITPRID2, KLRC2, SEC14L2, SESN3, CEP55, OSR1, FASLG
Column: 41392_2023_1511_MOESM2_ESM.xlsx-E6b_Regulatory_unit_top_genes-Unnamed_2066
Caption: to various clusters using well-established sets of marker genes (Fig. 3c and Supplementary Data **1**)  Supplementary Data 1

Genes (35): HOXB6, NXPE3, SIGLEC1, KLRG1, NR1I2, ENAM, LYPD5, WDR90, DUSP28, PAQR8, TNFRSF17, NCS1, ANKMY2, ISG20, ADARB1, KCNMB2, PDE1B, PGPEP1, HGD, MFSD2A, CD200R1, ACTR3C, WNK4, ITM2C, DNAJC5B, TSLP, RNFT2, SMOC1, SSTR3, AP4M1, ADORA3, RPRML, RBM20, PI3, ANGEL1
Column: 41392_2023_1511_MOESM2_ESM.xlsx-E6b_Regulatory_unit_top_genes-Unnamed_2067
Caption: to various clusters using well-established sets of marker genes (Fig. 3c and Supplementary Data **1**)  Supplementary Data 1

Genes (42): POLA1, CTDSPL2, CHAF1A, MCM10, ZNF559, HOXB5, MBD2, FAM221B, POT1, CDKN1B, ZBTB45, CERK, SIRAL1, DOK3, UMODL1, CLDN18, EDN1, LRSAM1, ADAMTS1, AREG, MYOC, UBASH3B, CCNT1, GABPA, RERG, PADI2, PFAS, CD96, SERGEF, PEX19, NUDT18, ARHGAP6, AQP6, FBXL18, ATP2B1, GSPT2, ADCY7, C19orf38, LTB, DNTTIP2, SHH, HDGFL3
Column: 41392_2023_1511_MOESM2_ESM.xlsx-E6b_Regulatory_unit_top_genes-Unnamed_2068
Caption: to various clusters using well-established sets of marker genes (Fig. 3c and Supplementary Data **1**)  Supplementary Data 1

Genes (44): STAG3, SLC10A2, TVP23B, XKRX, MT1X, TRIM11, MPV17L, PDSS2, PRB3, FKBP5, ZBTB16, C5orf34, USO1, GDPD5, PBX1, MED9, PIK3R1, ADORA2B, YJEFN3, FAM177B, CAPRIN2, HABP4, AJAP1, MYOC, ZFP64, PRB1, GNL3L, ECM2, CCBE1, CHIC1, THBS2, ATP6V0E2, PALM, ZFHX4, DBF4, DOCK6, PHF6, PCDH9, KDELR3, MICAL2, ANKHD1, CSRP2, PLPP6, NBPF11
Column: 41392_2023_1511_MOESM2_ESM.xlsx-E6b_Regulatory_unit_top_genes-Unnamed_2069
Caption: to various clusters using well-established sets of marker genes (Fig. 3c and Supplementary Data **1**)  Supplementary Data 1

Genes (43): UBASH3A, C10orf53, GLTPD2, GABPB1, HAS3, SLC24A1, KAT8, LMO3, NPTXR, LRRK1, LDLR, DCUN1D4, LBH, PGGHG, P2RX5, LYSMD3, RHCG, PHF2, TLR5, SHISA9, ABCE1, GPRASP3, CD6, ZNG1E, NBPF9, RLF, PCTP, TTC24, TRMT13, XRCC2, TUBGCP4, HEMK2, CFL2, STAG1, PREB, KIF27, ZMYND19, CTSC, CCL3, NIPSNAP1, LACC1, TMEM143, BAG2
Column: 41392_2023_1511_MOESM2_ESM.xlsx-E6b_Regulatory_unit_top_genes-Unnamed_2070
Caption: to various clusters using well-established sets of marker genes (Fig. 3c and Supplementary Data **1**)  Supplementary Data 1

Genes (35): RBM38, KLHL8, PSTPIP1, UBA2, ZNF639, CACNG6, ALYREF, SESN1, CDKN1A, NFKBIB, SYT13, LUM, RIC8B, ANKS1A, GABARAP, FAAP100, DMRTA2, CHAD, DRG1, C19orf47, C9orf57, BLK, TNNC1, NEURL1, RHNO1, THNSL2, CDKAL1, BDNF, CFH, ZNF778, GNLY, GALNT18, PRDM6, LRP3, DOT1L
Column: 41392_2023_1511_MOESM2_ESM.xlsx-E6b_Regulatory_unit_top_genes-Unnamed_2071
Caption: to various clusters using well-established sets of marker genes (Fig. 3c and Supplementary Data **1**)  Supplementary Data 1

Genes (35): IFT140, TNFRSF17, CYP2A13, DISC1, SLC25A45, ODC1, C1QTNF7, TBC1D10B, PRSS21, SLC4A10, APOM, CD248, FRMD4A, SMIM11, FAM167B, FGF13, CARD6, GJB1, RGS7BP, LRRC2, FOXM1, PRKCG, CDC45, MMP9, PHEX, PCNA, NUP35, CCK, WDR76, MDFI, IGFL2, PM20D2, TONSL, F12, COL17A1
Column: 41392_2023_1511_MOESM2_ESM.xlsx-E6b_Regulatory_unit_top_genes-Unnamed_2072
Caption: to various clusters using well-established sets of marker genes (Fig. 3c and Supplementary Data **1**)  Supplementary Data 1

Genes (43): ATG4C, HLTF, AIF1L, FPR2, APEX2, SPOP, NDUFAF4, ZNF684, GNE, SIAH3, MCPH1, CXCL6, ITGA2, ANGPT4, ZNF90, TMA16, ADAMTS9, ORC6, NGEF, ATG9B, SMNDC1, IGSF21, ABRAXAS2, MCM6, PTK2B, TCP11L2, ST8SIA1, UBA2, VARS1, RPUSD1, ATP8B4, LEKR1, LIPT1, ZNF510, KCNJ6, FSCN1, CUL2, MEGF9, TRAF1, SEMA3F, EPSTI1, CD109, CERS5
Column: 41392_2023_1511_MOESM2_ESM.xlsx-E6b_Regulatory_unit_top_genes-Unnamed_2073
Caption: to various clusters using well-established sets of marker genes (Fig. 3c and Supplementary Data **1**)  Supplementary Data 1

Genes (43): FNTB, SART3, INTS3, ANKK1, ZNF675, ALDH1A3, SLC13A4, ZNF396, FMO5, CD101, KRT8, SYT16, ZNF676, SLC2A6, F12, ADCY4, DBNDD1, ZNF846, FAT2, TGDS, TRUB1, WNT10A, KRT4, DPY19L2, GTF3C3, ZBTB39, TNS2, KATNAL1, NR2F1, COG7, MARVELD1, LAD1, GATA2, ALDOC, RYR3, RPGR, APBA2, CCDC171, DLC1, NSUN6, GPATCH11, GALR1, CCL2
Column: 41392_2023_1511_MOESM2_ESM.xlsx-E6b_Regulatory_unit_top_genes-Unnamed_2074
Caption: to various clusters using well-established sets of marker genes (Fig. 3c and Supplementary Data **1**)  Supplementary Data 1

Genes (38): ZP3, PSD4, ITLN1, FBLN7, ARHGAP19, KIRREL3, SPTY2D1, VHL, RGS5, BRPF3, SECTM1, DOCK7, PLEKHG6, FPR2, UTP3, DCAF6, ITPKA, ODAM, ZFAT, APOE, RTCA, TEFM, SPATA12, ZNF518B, MRI1, MAN2B2, NRG2, PAQR3, CD163L1, FOXF1, GPA33, FAM217B, LIPE, SLC34A2, RAD54L2, PADI1, XKR8, RECQL4
Column: 41392_2023_1511_MOESM2_ESM.xlsx-E6b_Regulatory_unit_top_genes-Unnamed_2075
Caption: to various clusters using well-established sets of marker genes (Fig. 3c and Supplementary Data **1**)  Supplementary Data 1

Genes (42): CHAD, LRIG2, ANP32E, RNF175, APIP, ALDH7A1, ADGRG6, RHOBTB2, ALPL, MAPK12, LRRC17, HNRNPLL, KCNB1, KCNN3, TMEM213, HRK, ETS1, HS2ST1, CEP152, PFN4, RPRD2, ADAMTS2, CSE1L, IL18RAP, OIP5, GTF2F1, ATP6V1B1, PLPP3, C4BPB, NR2C2, PCYT1B, ZNF586, KNTC1, RRM1, NOP58, SLC43A1, DCUN1D2, CDK5RAP1, PGM5, MPV17L2, MTRES1, PRSS35
Column: 41392_2023_1511_MOESM2_ESM.xlsx-E6b_Regulatory_unit_top_genes-Unnamed_2076
Caption: to various clusters using well-established sets of marker genes (Fig. 3c and Supplementary Data **1**)  Supplementary Data 1

Genes (39): NUP155, MYH11, ENPP1, LCMT2, NKX2-1, ATF1, EIF2D, PPP2R3B, NEGR1, AKAP8, ZNF530, CCDC121, SLC9A9, SLC1A2, HCN4, RFTN2, SEC16B, AHSA1, ZBTB2, SCN4B, TOP3A, PTGIR, KLK10, CARD9, GPX8, ZNF681, DPP9, ZNF724, GTF2H3, DOCK1, LDOC1, CERS5, BCAS3, C2orf42, KBTBD4, KHDRBS3, MAGEB10, IL4R, KIAA0040
Column: 41392_2023_1511_MOESM2_ESM.xlsx-E6b_Regulatory_unit_top_genes-Unnamed_2077
Caption: to various clusters using well-established sets of marker genes (Fig. 3c and Supplementary Data **1**)  Supplementary Data 1

Genes (48): MMGT1, CCAR2, TIMM50, WDFY2, TBC1D22B, IGF2BP2, PTPA, HK2, NR4A1, CDK5R1, GJB3, ING2, SH3BP4, TP53INP2, H3-5, GTF2A1, UBAP1, FBXO45, TEDC1, MAFK, CRLF1, FSTL1, BCAT1, CDH3, F2RL1, ZNF160, RNGTT, RBM14, RAPH1, FOXK2, MT1A, ATXN7L3, CHMP6, LDB1, CAMK2N1, COL6A6, FAM131C, OVOL1, OSMR, EHD1, ARMC1, SREBF1, WRNIP1, JUND, S100A2, TEFM, ZNF41, RASEF
Column: 41392_2023_1511_MOESM2_ESM.xlsx-E6b_Regulatory_unit_top_genes-Unnamed_2078
Caption: to various clusters using well-established sets of marker genes (Fig. 3c and Supplementary Data **1**)  Supplementary Data 1

Genes (36): SLC16A14, DCUN1D3, ALKAL1, WWP2, LY9, LY6G6C, GUCA1B, RBBP8NL, SLC23A1, ATAD3C, MOXD1, JAM3, COL4A6, EZH1, PGLYRP4, ASMT, SH3GL3, ZNF623, LGR6, CRHBP, DSTYK, PCNX1, SLC25A35, THSD7A, ZBTB34, TXNL4B, TXLNB, RAPGEF4, TRIM59, IDO1, BAG2, S100A9, MS4A2, FLNC, ELFN2, ZNF415
Column: 41392_2023_1511_MOESM2_ESM.xlsx-E6b_Regulatory_unit_top_genes-Unnamed_2079
Caption: to various clusters using well-established sets of marker genes (Fig. 3c and Supplementary Data **1**)  Supplementary Data 1

Genes (33): STK40, TEX261, ENAM, DCC, TRUB2, NME2, SH3RF2, SIGLEC6, NUP62CL, RHBDD1, LEMD1, ADH1A, SLC27A4, FMN2, BATF2, LPIN1, CEPT1, XCL2, ELAVL4, BICRA, CALCOCO1, SPAG4, SLC23A1, ARMCX5, KDM8, ZNF358, CCL3L1, TM2D2, VCAN, MON2, EFCAB7, ZNF517, SLC24A4
Column: 41392_2023_1511_MOESM2_ESM.xlsx-E6b_Regulatory_unit_top_genes-Unnamed_2080
Caption: to various clusters using well-established sets of marker genes (Fig. 3c and Supplementary Data **1**)  Supplementary Data 1

Genes (41): MMP1, ZFHX4, ZFR, TOR1AIP1, MND1, RHOBTB3, GPRIN2, PHKA2, FDCSP, JPH1, STAT5B, MTMR14, CNPPD1, FOLR1, LDOC1, COL1A1, FDXACB1, TLE2, PHF1, PKMYT1, RP9, ORC6, ZAR1L, CLU, PGAP2, SVOPL, TTC23, CNNM3, CSF3, PLCB3, WDHD1, TMEM213, TXNRD2, TLE5, SLC25A53, SCN3A, TMEM170B, TFCP2L1, ALPK1, SCN2B, ZNF397
Column: 41392_2023_1511_MOESM2_ESM.xlsx-E6b_Regulatory_unit_top_genes-Unnamed_2081
Caption: to various clusters using well-established sets of marker genes (Fig. 3c and Supplementary Data **1**)  Supplementary Data 1

Genes (44): ACOT7, GPR171, CDK14, STON2, C1GALT1, TRABD2B, HAVCR2, AMBRA1, CALB2, SULT1E1, FCGR2B, ZFHX4, ADRA2A, CPEB3, CCDC74B, RPS6KB1, RESF1, PTGER2, SPRR2A, USP31, CHD1, AFTPH, ACSBG1, MFN1, SIX4, ZNF213, RCOR1, PLAA, TNIP3, EEFSEC, STIP1, CDC27, LRRC31, GRAMD2A, NIN, SKIL, SCGB2A1, BUB1, KIF14, NLRC4, RBP4, RPAP2, CAVIN4, HTRA3
Column: 41392_2023_1511_MOESM2_ESM.xlsx-E6b_Regulatory_unit_top_genes-Unnamed_2082
Caption: to various clusters using well-established sets of marker genes (Fig. 3c and Supplementary Data **1**)  Supplementary Data 1

Genes (42): SLX4, LGALS7, HPDL, CHST14, TAF2, RFC5, BARX2, DRAXIN, SEMA5A, KYAT3, BANP, ADGRL2, ASCC1, SPOPL, ZNF205, GNPDA2, FGD2, KLRC2, TF, COL8A1, ANKRD29, MACROH2A2, CYP39A1, APOBEC3D, TSPYL2, SLC6A12, TUBA3E, INSIG2, RETNLB, GFM2, UTP6, JHY, PELI3, EBF2, OMG, CYP26A1, LHFPL6, BTG4, KL, SARS2, KLRC1, BATF2
Column: 41392_2023_1511_MOESM2_ESM.xlsx-E6b_Regulatory_unit_top_genes-Unnamed_2083
Caption: to various clusters using well-established sets of marker genes (Fig. 3c and Supplementary Data **1**)  Supplementary Data 1

Genes (37): PBX1, TLR1, INSR, CCBE1, B3GALT2, JRKL, ASMTL, FBXO6, SEMA3E, PGAP6, TMEM38A, ZNF675, ZNF211, NOP14, BMPR1B, LUZP2, ABCF2, FNBP1L, SCGB2A1, KLHL9, TNFSF10, TCEAL7, OVGP1, C1QL3, ZNF460, PDIA5, MBTD1, XRRA1, PARD3B, SGMS1, RADX, SLC38A9, ZAP70, CA8, KTI12, CYB5R5, DNAJC5B
Column: 41392_2023_1511_MOESM2_ESM.xlsx-E6b_Regulatory_unit_top_genes-Unnamed_2084
Caption: to various clusters using well-established sets of marker genes (Fig. 3c and Supplementary Data **1**)  Supplementary Data 1

Genes (40): RFX5, SPIN2B, HNF1B, ZSCAN18, PDILT, MMP19, DLEU7, DAZL, OSR2, DNASE2, LRRC37A2, ADORA1, ZC3HC1, ADGRV1, TNFRSF8, EXOSC9, LGMN, INHBA, SLC49A3, ACE, SLC30A3, VEGFB, CTNNA3, SPAST, PAG1, NSG2, FGD3, GPR21, ZGLP1, ZFTA, USP42, FJX1, CEBPA, IL27, ZMYM1, TTLL7, SPATC1, CCDC121, PLA2G6, ARRB1
Column: 41392_2023_1511_MOESM2_ESM.xlsx-E6b_Regulatory_unit_top_genes-Unnamed_2085
Caption: to various clusters using well-established sets of marker genes (Fig. 3c and Supplementary Data **1**)  Supplementary Data 1

Genes (40): MFHAS1, KCNC4, EMC1, SPOCD1, CFAP20DC, EGR2, RASGRP1, CHKB, DNMT3A, CARS2, FAM110B, CPNE9, LIMS2, NBPF20, ZNF646, ESCO1, ZNF716, P2RY11, ZNF443, KIF20B, VWA8, NEO1, GLYATL2, SLC25A20, CCL23, PEX12, ZCCHC8, HPS3, SEC23A, ITGAV, RETN, FN3KRP, NBN, TNFSF15, THAP11, RIMOC1, NFIL3, ASIC4, CRIM1, BRICD5
Column: 41392_2023_1511_MOESM2_ESM.xlsx-E6b_Regulatory_unit_top_genes-Unnamed_2086
Caption: to various clusters using well-established sets of marker genes (Fig. 3c and Supplementary Data **1**)  Supplementary Data 1

Genes (42): SLC40A1, CNNM3, CD300C, KCNJ14, ZBTB22, ACTR5, COL4A2, HSH2D, MGAM, CCL7, SLC52A1, NAA35, TMEM185B, IL1RAP, DMXL1, NELL2, CACNA2D1, EFHD1, ZNF777, SLC22A16, MOV10, PLCB3, KIR2DL2, COL4A1, BSND, PDGFD, CLDN11, ZNF71, C11orf65, RAG1, SOD3, C1orf54, PLN, HSPA6, ZBTB24, ZNF384, ZNF415, FSCN1, KIT, NOG, ENHO, DUS3L
Column: 41392_2023_1511_MOESM2_ESM.xlsx-E6b_Regulatory_unit_top_genes-Unnamed_2087
Caption: to various clusters using well-established sets of marker genes (Fig. 3c and Supplementary Data **1**)  Supplementary Data 1

Genes (37): ZSCAN25, FAM53C, NUDT11, EPC2, CDKL3, EHBP1, ZNF383, BCDIN3D, ZNF621, UBA7, PHF2, SLC25A51, ZNF763, MED11, USP37, GPER1, RPS6KA2, AXIN1, ZNF618, ZBED8L, PLXNA2, ANKRD46, RBM23, PDGFRL, ELMOD3, TFDP2, ZCWPW1, RGCC, LSG1, ZNF248, ELN, SRFBP1, BIVM, C2orf68, MYO10, DHX38, MST1
Column: 41392_2023_1511_MOESM2_ESM.xlsx-E6b_Regulatory_unit_top_genes-Unnamed_2088
Caption: to various clusters using well-established sets of marker genes (Fig. 3c and Supplementary Data **1**)  Supplementary Data 1

Genes (40): EIF5A2, LPIN3, GABPA, AMHR2, NLK, SLC6A8, AMZ1, PIGW, KATNAL1, TMEM47, LAMC3, LEF1, SPANXN3, HUNK, PRKAR1B, GASK1B, ZNF558, RHOT2, DST, DUSP28, RNF213, TNFRSF1A, FKBP5, EIF3CL, ARHGEF33, LAMA2, LRRC4, ZFP1, GBP5, GREM2, SACK1E, AVIL, RASSF6, F5, DMXL1, TMEM182, ACOT11, INSM1, CMPK2, EARS2
Column: 41392_2023_1511_MOESM2_ESM.xlsx-E6b_Regulatory_unit_top_genes-Unnamed_2089
Caption: to various clusters using well-established sets of marker genes (Fig. 3c and Supplementary Data **1**)  Supplementary Data 1

Genes (38): MRTFA, ACE2, RIT1, FMR1, PPP1R10, ZNF287, PPP2R1B, SLFN12, SMPD3, ZBED5, FAM193B, CLCA4, SEMA3A, GLO1, AKAP11, ARHGAP42, PTDSS2, MTRR, MLLT3, KLHL22, GNB5, ZBTB41, SIDT1, GABRE, DOCK4, PPP1R16B, ZMYND8, GPR42, RABGAP1L, CXorf38, CLOCK, PCGF1, SLC24A3, BNIP1, PIAS2, GCNT1, ZNF254, HYAL1
Column: 41392_2023_1511_MOESM2_ESM.xlsx-E6b_Regulatory_unit_top_genes-Unnamed_2090
Caption: to various clusters using well-established sets of marker genes (Fig. 3c and Supplementary Data **1**)  Supplementary Data 1

Genes (45): MMP9, CHST15, CWH43, CHST1, PKD2L1, TTC7B, CDK19, C17orf107, C2orf72, ALDOC, CACNA2D3, CACNA1D, GAS2L3, BLK, BTBD9, TLCD1, PACC1, SAA2, PLAUR, ZNRF3, INSIG1, TNKS, PMM2, CTSL, HYOU1, ZNF407, ADAMTS1, MPPED1, SMPDL3A, ACOT9, MICAL3, GOLT1B, TAF1A, RRN3, IRX5, EDEM3, ATL1, EPM2AIP1, COQ2, PAPSS2, HSP90B1, EMP3, SHISA9, LEAP2, ADM2
Column: 41392_2023_1511_MOESM2_ESM.xlsx-E6b_Regulatory_unit_top_genes-Unnamed_2091
Caption: to various clusters using well-established sets of marker genes (Fig. 3c and Supplementary Data **1**)  Supplementary Data 1

Genes (42): RAB12, GEM, TPM4, KYAT1, INPP5K, TBL3, SPATA20, AFMID, BBC3, MSLN, SYNE2, MOB3A, NUP35, ZNF800, SLC16A6, AIRE, GRB7, PLXNC1, ZNF35, RIPOR3, MAD1L1, NUDT18, BOC, SPP1, NCKAP5L, MEAK7, FBXO22, SLC1A1, MAPRE2, CLMB, DENND3, AGL, CPT2, ABCD4, PMP22, CHST2, TRMT44, IFITM10, MNMIP1, ZNF319, IGHMBP2, RNF215
Column: 41392_2023_1511_MOESM2_ESM.xlsx-E6b_Regulatory_unit_top_genes-Unnamed_2092
Caption: to various clusters using well-established sets of marker genes (Fig. 3c and Supplementary Data **1**)  Supplementary Data 1

Genes (42): ZNF205, MYBBP1A, REPS1, SLIT3, MT1G, ZNF512, S1PR5, SPOUT1, ZFAT, SPIB, ZNF85, FRMD6, SLC6A15, C1orf35, NRARP, CAPN6, GRID2IP, AEN, SHCBP1, PRR16, CMSS1, FOXN1, MTMR8, PALB2, OGN, SAAL1, PELP1, NME1, NTF4, FMO1, SDK2, GNAL, HAUS4, FKBP6, NSG1, MCM5, ZMYND11, TEDC2, SLC9A9, SERGEF, PC, BCS1L
Column: 41392_2023_1511_MOESM2_ESM.xlsx-E6b_Regulatory_unit_top_genes-Unnamed_2093
Caption: to various clusters using well-established sets of marker genes (Fig. 3c and Supplementary Data **1**)  Supplementary Data 1

Genes (44): PDS5B, ZMYM4, SRARP, AKAP6, ETNK1, ECPAS, SIGLEC1, ACSS1, BMI1, ENPP2, JPH1, MACROD2, DOCK7, ABCA13, CALCRL, FOLR3, ZEB1, NBPF20, KIAA0319, ERBB4, ZNF649, COL4A2, SYNJ1, C2CD5, ARHGAP12, TMEM100, ENPP5, LDHD, KCNB1, TASOR2, GPATCH4, COLEC12, HYAL3, GBGT1, RGS18, FER, EPRS1, GPRIN3, ZBTB41, GLB1L2, CWC22, FAM20A, PEX5, SRPX2
Column: 41392_2023_1511_MOESM2_ESM.xlsx-E6b_Regulatory_unit_top_genes-Unnamed_2094
Caption: to various clusters using well-established sets of marker genes (Fig. 3c and Supplementary Data **1**)  Supplementary Data 1

Genes (41): NUP35, WNT10A, THRB, CA8, GNLY, DNASE1L3, OAS1, FCHO2, MYOC, BACH2, ZNG1E, HPDL, SHE, DACT2, CBR3, STAP1, DKK3, LAIR2, ENTPD6, ZNF181, C20orf204, CD160, LTB, EIF2D, APOBEC3A, ETV7, MSL3, MX2, MUC5B, EXT1, ATP10D, RBM48, HS1BP3, MTR, PAN2, PSTPIP1, ACTR3B, REEP6, CLDN22, IFIT3, OAS3
Column: 41392_2023_1511_MOESM2_ESM.xlsx-E6b_Regulatory_unit_top_genes-Unnamed_2095
Caption: to various clusters using well-established sets of marker genes (Fig. 3c and Supplementary Data **1**)  Supplementary Data 1

Genes (40): CHST13, TNS4, CRHR1, CCL18, ANKRD18A, SAA4, ZP1, SEPSECS, ZNF558, DMGDH, MACF1, SAA1, ABRAXAS1, MAT1A, PNLDC1, NHSL1, CISH, C5orf34, TCTN2, PIK3R2, DUSP28, WDR7, TMEM45A, NGEF, ZFP3, HSD17B14, SLIT3, RP1, PMCH, HOXB3, MUC7, KCNMB1, OR1J1, FAXDC2, ADAM33, CCAR2, SAA2, TBC1D3G, SERPINA6, CEP57
Column: 41392_2023_1511_MOESM2_ESM.xlsx-E6b_Regulatory_unit_top_genes-Unnamed_2096
Caption: to various clusters using well-established sets of marker genes (Fig. 3c and Supplementary Data **1**)  Supplementary Data 1

Genes (40): COG8, KIF20A, ARRDC2, NPM2, DVL2, NTRK2, ZNF772, PNPLA3, KLRC1, KLK13, RAE1, HRH1, S100A8, PSD4, KEL, LIMD2, CDCA2, ARHGAP9, CDPF1, BCAS4, ITPR2, TLR8, PIGV, KRT17, BANK1, PPP1R3G, FBXW10, RTN2, NR2C1, CLEC16A, THBS2, AKR7A3, HPGDS, RHOJ, METTL1, TSEN54, CHRM3, GDF15, HMGCS2, PEX11G
Column: 41392_2023_1511_MOESM2_ESM.xlsx-E6b_Regulatory_unit_top_genes-Unnamed_2097
Caption: to various clusters using well-established sets of marker genes (Fig. 3c and Supplementary Data **1**)  Supplementary Data 1

Genes (42): SIM1, SHE, RGN, SPATA24, ENPP2, AKAP9, CHD1L, TEX9, KCNK7, TFPI, BLK, TCF21, UGT1A8, TMEM100, RGS13, SCRN1, MLYCD, COXFA4L2, H2BC5, C8orf34, CXCL12, MYL5, USP10, CALCRL, BMP7, VLDLR, PTPRB, EGFL6, RETREG1, FAM3C, IL26, PDGFA, IRAG2, RBM43, IL17D, DZIP1L, FJX1, ETNPPL, ZNF343, NCS1, NRG2, C11orf65
Column: 41392_2023_1511_MOESM2_ESM.xlsx-E6b_Regulatory_unit_top_genes-Unnamed_2098
Caption: to various clusters using well-established sets of marker genes (Fig. 3c and Supplementary Data **1**)  Supplementary Data 1

Genes (46): RASSF1, NOL8, CAPRIN2, SERGEF, PTH2R, RIOK1, ADPRM, RP9, RFPL4A, CD80, THEM4, MED9, WFIKKN2, IGFBP5, SCGB3A2, GPA33, LIMS2, EDIL3, DDIT3, LMF1, DTL, MIS18BP1, TCEAL1, IRF7, TRIM21, GRK4, KLHL32, PRRX2, LCN10, ZNF718, GNPTAB, TRNT1, MARF1, TENT5A, TTYH1, XAF1, AVIL, MAP4K5, C1QTNF1, NAPEPLD, YTHDF3, FKBP7, ZNF626, CNTNAP3B, ATF7IP, ANXA2R
Column: 41392_2023_1511_MOESM2_ESM.xlsx-E6b_Regulatory_unit_top_genes-Unnamed_2099
Caption: to various clusters using well-established sets of marker genes (Fig. 3c and Supplementary Data **1**)  Supplementary Data 1

Genes (35): LRRC2, EVI2B, CFAP46, CLEC1A, RSPH10B, MYL5, KLHL3, ABITRAM, FMN1, GMIP, HNRNPCL1, NBEAL1, RFWD3, EIF3CL, TEX9, MEX3A, MINDY4, NACA2, KRT36, BIRC7, PHLDA1, FDCSP, TIPIN, SEC24A, PDZRN3, FOXN1, SPAG17, AKT3, THSD4, ZNF90, CD93, NCF1, TBPL2, MTMR6, APOE
Column: 41392_2023_1511_MOESM2_ESM.xlsx-E6b_Regulatory_unit_top_genes-Unnamed_2100
Caption: to various clusters using well-established sets of marker genes (Fig. 3c and Supplementary Data **1**)  Supplementary Data 1

Paper: PMC10256976 (part 39 of 42)
